Paper: PMC4191386
Source: Rummagene, which extracts columns of genes from supplementary tables. Genes are given as human symbols even where the study used another organism, and not in the table's order.

Column: gku740.nxml--ID
Caption: Given the target Rfam consensus structure S of PLMVd AJ00531**2**  Kinetics of cleavage for 10 computationally designed hammerheads and correlation with several measuresHH1HH2HH3HH4HH5HH6HH7HH8HH9HH10
Genes (9): PROKR2 CHD7 NSMF FGF8 GNRHR TAC3 KISS1R PROK2 FGFR1
